Gene lists read by software from the paper's tables and supplementary files (Rummagene). Names were converted to human gene symbols, whatever the organism studied; row order is not kept.

Genes (6): MAPK10, GAPDH, DDIT3, EIF2A, XBP1, TH
Column: ijms-25-07679.nxml-Table_1-Gene_Name

Genes (5): MAPK10, DDIT3, GAPDH, TH, XBP1
Column: ijms-25-07679.nxml-Table_1-Encoded_Protein

Paper: PMC11276943
